Source: Rummagene, which extracts columns of genes from supplementary tables. Genes are given as human symbols even where the study used another organism, and not in the table's order.

Genes (8): F8, F7, F2, F9, F11, F5, F10, F12
Column: 12525_2020_Article_455.nxml--
Caption: Table **8**  Potential influences of user characteristics on the evaluation of features in Germany and DenmarkCategory strengthF2F4F5F7F8F9F10F11F12F13F14F15F22F23

Paper: PMC7987738
